Paper: PMC3303847
Source: Rummagene, which extracts columns of genes from supplementary tables. Genes are given as human symbols even where the study used another organism, and not in the table's order.

Column: pone.0033665.s010.xls-Sheet1-Unnamed_2
Caption: is not known. Other genes were filtered out based on their known functions (see **Table S2**)  Hits from primary screen eliminated from further screening.(XLS)  Click here for additional data file
Genes (94): COX5A, UPF3B, EPN1, EIF4G3, ELP3, PSMA8, EPB41L4A, SF3B4, RPL9, DDX6, PSMB1, EIF3B, PTCD3, SNRNP200, GUCY1B1, SRSF1, UMPS, GGT1, AIMP1, TBP, RPS2, PALS1, NELFCD, DYRK1A, CDK9, RPL6, RPL23, RFX3, PWP2, POLR2I, MLLT10, RPL27, SLC20A2, GSX1, ATP5F1A, MCM3AP, PUF60, SIX4, GTF2H3, RPS17, POLE, CDC42, RPL10A, SMG1, RPL3, FAM13A, PSMC4, SH3BP5L, CRNKL1, PSMA1, HMCES, GULP1, PHACTR3, SF3A3, CCNT1, KDM4C, RPL36AL, RPLP2, USP31, TENT2, HSPA5, KCNAB1, RPL35A, RPL8, RPL27A, MED7, MCM2, CDK8, CLINT1, CDK14, RCL1, RPS9, SLC12A8, ACTL6B, G6PD, EIF3I, PSMD6, CECR2, PSMD11, RPL19, VARS1, CDC5L, ZC3H18, PPP4C, RPS12, RPL24, SNW1, SF3A2, NAPA, HEY2, NDUFA9, INTS6, RPL14, UBA52

Column: pone.0033665.s009.xls-Sheet1-Unnamed_2
Caption: Following additional filtering (see Materials and Methods) we obtained 125 genes for secondary screening (**Table S1**)  Hits selected for secondary screening.(XLS)  Click here for additional data file
Genes (41): SHH, CAPN9, TMEM258, SDCCAG8, COPZ1, SEC22B, MPC2, ISY1, ACACA, MAPKBP1, PUDP, PI4KA, LAMP1, KCNK3, LIX1L, TJP1, NUP54, DCAF12, LSM12, ERLEC1, WDR83OS, HPCAL1, BCAR1, VBP1, GALT, SETD3, ADAM12, MKRN1, TTC1, DNAH5, PLCXD2, AREL1, SNAP29, FBF1, PRKRIP1, DYNC2LI1, ARF4, DENND4A, LAMTOR2, FNBP1L, KDELR2

Column: pone.0033665.s011.xls-firefly_low_xls-Unnamed_2
Caption: by such abnormal firefly values often resulted in artificially high or low normalized scores (**Table S3**)  Hits eliminated from secondary screening based on effect on cytoplasmic firefly activity.(XLS)  Click here for additional data file
Genes (27): DUSP10, PSMC1, RPL22, CAPZA1, ADCY1, CCNE1, RPL18, HMGB2, RPL32, RAN, COPB2, THOC2, RPL26, RPL7A, SMG5, RPLP0, RPL17, SSRP1, PRPF3, SEC61A2, RPL13, PHACTR3, RPL4, CDC20, CWC15, KPNA4, RPL35
